Gene lists read by software from the paper's tables and supplementary files (Rummagene). Names were converted to human gene symbols, whatever the organism studied; row order is not kept.

Genes (59): ANKRD12 ANKRD28 API5 BBX BRD4 CCDC88A CCND1 CDC14B CDC27 CHD9 DNAJC1 DYRK2 EEA1 EGFR EHBP1 EXT1 GAS2L3 GPATCH2L HECTD1 HYCC2 INO80D IQGAP1 ITCH JAK1 JMJD1C KMT2A KPNA3 KTN1 MBP MLLT10 NAA15 NCOA3 NFAT5 NR1D2 NUP153 OSBPL8 PRPF6 PSME4 RAB12 RIF1 SERBP1 SLC16A7 SLC25A36 SMC3 SMCHD1 SNTB2 SON SOX6 SPAG9 SPEN SPIN1 STK4 TAF15 TBL1XR1 UBE2W WASHC4 ZBTB38 ZFP91 ZNF12
Column: oncotarget-07-10133.nxml--Unnamed_0
Caption: CD47 mRNA expression (p= 0.009, Figure 7E). A comparison of gene expression altered by B6H**1**  Genes that exhibit significant correlations with CD47 mRNA expression in triple negative primary breast tumors and significant responses to B6H12 treatment in bCSC. Pearson correlation coefficients are presented for the TCGA dataGeneITCHANKRD28NCOA3SMCHD1STK4EHBP1RAB12ZNF12KPNA3NAA15BBXEGFRZBTB38NFAT5RIF1MLLMLLT10CHD9SOX6ZFP91SLC25A36SERBP1JAK1NUP153SLC16A7C14orf118API5TBL1XR1EEA1ANKRD12SPAG9UBE2WSONBRD4KIAA1033IQGAP1SNTB2CDC14BDYRK2PSME4FAM126BGAS2L3NR1D2INO80DSPIN1CDC27OSBPL8KTN1CCDC88AHECTD1JMJD1CMBPEXT1SMC3SPENCCND1PRPF6TAF15MUM1DNAJC1

Genes (150): ACER3 ALCAM ANKRD11 ANKRD12 ANKRD28 ANKRD36B API5 ARHGAP29 ARID2 ASPM ATAD2 ATRX ATXN7L3B BBX BOD1L1 BRD4 CACUL1 CCDC186 CCDC88A CCND1 CDC14B CDC27 CDC42BPA CEP290 CHD4 CHD9 CLIP1 CSPP1 DENND1B DICER1 DNAJC1 DNAJC3 DYNC1H1 DYRK2 EEA1 EFNB2 EGFR EHBP1 EIF4G1 ELK4 ENC1 EP300 EPRS1 EXT1 FAM111B FNBP4 FNIP1 GAS2L3 GEN1 GLG1 GPAM GPATCH2L HECTD1 HELLS HYCC2 IGF1R IL6ST ILF3 INO80D IQGAP1 ITCH ITPRIPL2 JAK1 JMJD1C KANSL1 KMT2A KMT2C KNL1 KPNA3 KRAS KTN1 LIFR LNPEP LPGAT1 LUZP1 MAP4 MATR3 MBP MIS18BP1 MLLT10 MOB1A MORF4L2 MYH10 MYO6 NAA15 NASP NCOA3 NDUFS1 NFAT5 NIPBL NKTR NR1D2 NSD3 NUCKS1 NUP153 NUP58 OSBPL8 PCYOX1 PHACTR2 PHF3 POGK PRPF6 PSME4 RAB12 RHOBTB3 RIF1 RSF1 SEC22C SECISBP2 SERBP1 SFXN3 SGO2 SLC16A7 SLC20A1 SLC25A36 SMC1A SMC3 SMC4 SMCHD1 SNTB2 SON SOX6 SPAG9 SPEN SPIN1 SRRM2 STK4 SYNJ2BP TAF15 TAOK1 TBL1X TBL1XR1 THRAP3 TMC5 TOP1 TPR TRIO TULP4 UBE2W UBN1 UHMK1 USP40 WASF2 WASHC4 WASL ZBED6 ZBTB38 ZFP91 ZNF12 ZNF207
Column: oncotarget-07-10133-s006.xlsx-B6H12_Ab_vs_Ctrl_Ab_15folds_005-Gene_Symbol
Caption: CCDC88A/girdin, API5, EEA1, and IQGAP1 were significantly induced in the bCSC by B6H12 treatment (**Supplemental Table 5**)

Genes (645): ABCA1 ABCA3 ABHD11 ABLIM1 ACOT4 ACSL6 ACTA2 ACTN1 ACVR2A ADGRD1 AGL AHSG ALAS2 ALDH1A1 ALDH1A3 ALDH1L2 ALDH6A1 ALG10B AMELX ANKRA2 ANKRD1 ANKRD28 ANKRD36 ANKRD55 ANKRD6 ANXA3 AP1G2 APOL3 ARHGAP29 ARHGEF28 ARL4C ARMCX1 ARMCX2 ARMH4 ARNT2 ARSI ASB3 ASXL2 ATL1 ATP1B1 ATP2B4 ATP9A ATXN1 BACE2 BACH1 BASP1 BEX2 BMAL1 BMP4 BMP8A BOLA1 BPHL BTBD3 C1QTNF4 C1S C3 CAVIN2 CBX5 CBX7 CCBE1 CCDC112 CCDC125 CCDC144A CCDC185 CCDC71 CCL2 CCT6B CD109 CD14 CD2 CD24 CD247 CD55 CDCA7 CDH1 CDH11 CDH2 CDH3 CDKAL1 CDKN1A CEMIP2 CEP76 CEP83 CETN2 CHMP4C CHRNB1 CHST7 CITED2 CLDN1 CLDN7 CLDN8 CLIC2 CLIC3 CLPS CNKSR3 CNN1 COBL COL15A1 COL16A1 COL18A1 COL23A1 COL4A1 COL4A2 COL4A5 COL5A1 COL5A2 COL6A1 COL6A2 COL6A3 COL7A1 COLEC12 COMT CORO2A CPE CPT2 CPVL CRACR2B CREB3L4 CRHBP CRIM1 CRIP1 CRISP2 CRISPLD1 CSPG4 CTPS2 CTSK CTSS CXCL16 CXCR4 CYBA CYCS CYP1B1 CYP2D6 CYP2R1 CYP7B1 CYTL1 DAPK1 DBT DCAKD DDAH1 DEFB1 DENND2D DERA DHCR24 DHCR7 DKK1 DLG3 DMKN DNM1 DNMT3B DOCK10 DOCK11 DOCK9 DPEP3 DSG2 DSP DTX3L DUSP15 DUSP4 EDEM2 EDIL3 EFNA1 EFNA3 EFNB2 EGR3 EHHADH EIF4A1 EIF4G1 ELL3 ELOVL7 EMP1 ENC1 ENPP4 EPHB6 EPRS1 ERBB2 EREG EXT1 F2RL1 F3 FAIM FAM117A FAM133A FAM169A FAM221A FANCG FANCL FAS FBN1 FBXO43 FGF7 FGF9 FHL1 FIG4 FKBP7 FLG FPR1 FRMD6 FRMPD4 FST GABARAPL1 GADD45G GALM GALNT12 GAPDHS GAS1 GBP2 GCA GCC2 GDAP1 GIMAP2 GJA1 GLT8D2 GMFG GNAI1 GPC3 GPR176 GPRC5B GRB7 GSTM3 GZMH HBZ HCK HDHD3 HEG1 HHIP HMGB3 HMGCR HMOX2 HNF4A HOXC6 HSD17B2 HSH2D HSPA2 HSPB7 HSPG2 ICAM4 ICOS IDH1 IFI16 IFI44 IFIT1 IFIT2 IFIT3 IFITM1 IGF2BP2 IGF2R IGFBP4 IGFBP6 IGFBP7 IGFBPL1 IGSF6 IL11 IL13RA1 IL17RD IL18 IL1B IL6 IL7 IL7R INHBA INPPL1 IRS1 IRX4 ISG20 ITGA1 ITGA3 ITGB5 JAG2 JAZF1 JUP KCNIP3 KCNMB1 KCNMB4 KCNS3 KCTD11 KCTD12 KDF1 KHDRBS3 KLF5 KLF6 KLHL5 KLRB1 KRT14 KRT16 KRT18 KRT19 KRT6A KRT8 L3HYPDH LACTB LAMA1 LAMA5 LAMB2 LARGE2 LBH LEFTY1 LENG8 LGALS3BP LGALSL LGR6 LHX8 LIMS2 LMOD1 LOX LRBA LRCH2 LTBP1 LUM LXN LYPLAL1 LYZ MACIR MAFB MAG MAGED1 MAMDC2 MAN1A1 MAOA MAP3K1 MAP3K5 MAP3K7CL MAP4K2 MAP7 MARCKS MARVELD3 MAST2 MATN3 MBOAT1 MBOAT2 MEST MFAP2 MFAP4 MICU3 MLPH MNDA MOV10 MSC MSI1 MSRB3 MTDH MTRES1 MTUS1 MUC1 MX1 MX2 MXRA5 MYB MYBL1 MYH10 MYH3 MYH8 MYO10 MYO5C MYOM1 NAMPT NCF2 NEGR1 NES NETO2 NEXN NFAT5 NFATC2 NHSL3 NIPSNAP3A NKX2-3 NLRP2 NNMT NR3C2 NR4A2 NRCAM NRIP1 NRP1 NT5DC3 NTF3 NUAK1 NUP210 OASL OCLN OPLAH OPN3 ORMDL3 OSR2 OTUD4 OXT OXTR P2RX4 P3H2 PAGE5 PAK1 PALLD PAM PAOX PCDH19 PCDH7 PCDHGA10 PCOLCE2 PDGFA PDGFRL PDK4 PDLIM1 PDZK1IP1 PEAR1 PEG10 PELI1 PF4V1 PHLDB1 PITX2 PKN1 PLA2G4A PLA2G7 PLAAT4 PLAT PLCB4 PLD2 PLEKHA1 PLEKHA5 PLOD2 PLPP1 PLPP3 PLS3 PLSCR4 PLXDC2 PMAIP1 PNRC1 POGLUT2 POGZ POLD4 PON3 PPA2 PPARA PPARG PRKACB PRKAR2B PRKCD PRKCE PRKCI PRKCZ PRLH PROS1 PRR16 PRSS23 PSG7 PSMA3 PSMB8 PTMS PTPN13 PTPN21 PTPN6 PTPRF PVALB PXDN QKI QPCT QRICH2 RAB33A RAB5B RAI2 RASD1 RASIP1 RASSF7 RECK REEP6 RELN RFLNB RGS18 RGS9 RHOBTB1 RHOJ RPL36A RPLP1 RPRM RRAS RUSC2 RUVBL2 RWDD3 S100A12 S100PBP SALL2 SAMD12 SAMD13 SART3 SAT1 SCARF1 SCARF2 SCD SCG5 SCN5A SCN9A SCRG1 SCRN1 SDC1 SDC2 SELENOM SEMA4F SEMA5B SERINC3 SERPINA3 SERPINA5 SERPINB2 SERPINB7 SERPIND1 SERPING1 SFRP2 SFXN1 SGCE SH3BP5 SH3TC1 SHOX2 SHROOM3 SIDT1 SLC16A2 SLC16A5 SLC1A3 SLC2A10 SLC2A4 SLC37A1 SLC38A1 SLC38A4 SLC39A11 SLC46A3 SLC4A3 SLC4A7 SLC67A1 SLC6A8 SLIT2 SLIT3 SMAD1 SMIM7 SMPD1 SMTN SMYD3 SNAP29 SNX10 SNX14 SORT1 SPOCK1 SPRY3 SQOR SRPK3 STARD6 STC2 STK3 STX12 STXBP2 SULF2 SUSD4 SUSD5 SYTL2 SYTL4 TACC1 TAFA2 TAGLN TAPBP TBX2 TCEAL4 TCF7L1 TCIM TCIRG1 TEAD1 TENM2 TENT4B TFCP2L1 TGFB1I1 TGFB2 TGFBR2 TGFBR3 THBS2 THSD7B TIE1 TIMP3 TINAGL1 TK2 TLCD4 TLN1 TLR3 TLR5 TMEM140 TMEM144 TMEM154 TMEM156 TMEM255B TMEM44 TMEM45A TMEM54 TMPRSS11D TNFRSF11B TNFRSF21 TNFSF10 TNIK TNNC1 TNS3 TOP2A TOX TPCN1 TPD52L1 TRAPPC6A TRIM23 TRIM73 TRIM8 TRIM9 TRIML2 TRPC1 TSPAN13 TSPAN2 TSPAN33 TSPAN6 TSPAN8 TSPAN9 TSPYL4 TTC28 TUBA1A TUBB1 TUBB6 TXNIP ULK2 UMODL1 UPK3B UST UTRN VAMP1 VEGFC VGLL3 VILL VIM VLDLR VSTM1 WNT11 XK XRCC1 ZBTB16 ZBTB20 ZBTB37 ZC3H12C ZDHHC17 ZFP3 ZKSCAN1 ZMAT1 ZNF165 ZNF257 ZNF300 ZNF334 ZNF354A ZSWIM4 ZXDB
Column: oncotarget-07-10133-s004.xlsx-Atached_vs_Stemness_txt-PROBE
Caption: show an enrichment (either negative or positive) with the MDA-231 bCSC versus differentiated MDA-231 (**Supplemental Table 3**)

Genes (28): BPHL CD14 CDH11 COL18A1 CRISPLD1 GPC3 IL6 ISG20 KRT14 LOX MEST MYO5C NRIP1 NRP1 PLS3 PMAIP1 SLC37A1 SLC38A1 SLIT2 SMAD1 SMPD1 TGFB2 TGFBR2 TGFBR3 TIE1 TLCD4 TMEM45A TXNIP
Column: oncotarget-07-10133-s004.xlsx-sorted_3_occurences_gene_list-PROBE
Caption: show an enrichment (either negative or positive) with the MDA-231 bCSC versus differentiated MDA-231 (**Supplemental Table 3**)

Genes (63): ABCA1 ABI3BP ADIRF AKR1C1 AKR1C3 BANK1 BICC1 CARD16 CASP1 CCL26 CD24 CEMIP CLIC3 COL4A5 COL5A1 CSGALNACT1 DAPK1 DSEL F2RL2 FBN1 FHL1 FLG FN1 FST GPRC5B HHIP HLA-DRA IFIH1 IL11 IL18 IL7R INHBA INHBB KISS1 LGALS12 LOX MAMDC2 MAOA MCAM NCF2 NEDD9 NMNAT2 NNMT NRK PLEKHA7 PRR16 PSG5 PSG6 PSG9 QKI RECK SDC2 SORBS2 SPINK4 TFF1 TGFB2 TLR4 TMEM170B TNFRSF11B TNFSF10 TRIM16 TSPAN8 VGLL3
Column: oncotarget-07-10133-s003.xlsx-Susspended_vs_Attached_15fold00-Gene_Symbol
Caption: 90 transcripts were down regulated in suspension cells, including CD24. (Supplemental Table 1 and **Supplemental Table 2**)

Paper: PMC4891109
